Paper: PMC12427556
Gene lists read by software from the paper's tables and supplementary files (Rummagene). Names were converted to human gene symbols, whatever the organism studied; row order is not kept.

Column: animals-15-02626.nxml-Table_2-Gene
Genes (15): AGL, MYF6, CD4, AK6, PGM2L1, CD47, ACTB, PRKAA2, ICAM1, AR, NEDD4, FKBP5, CLDN1, SLC7A8, IGIP
